Source: Rummagene, which extracts columns of genes from supplementary tables. Genes are given as human symbols even where the study used another organism, and not in the table's order.

Genes (12): SUV39H1, SUV39H2, SETDB1, EHMT1, GAPDH, JMJD1C, KDM4D, KDM4A, KDM4C, KDM3B, KDM4B, KDM3A
Column: 41420_2025_2805_MOESM1_ESM.docx-0-Gene_name

Paper: PMC12603116
